Paper: PMC4274971 (part 2 of 2)
Source: Rummagene, which extracts columns of genes from supplementary tables. Genes are given as human symbols even where the study used another organism, and not in the table's order.

Column: DataSheet10.XLS-Sheet1-Supplementary_Data_Sheet_10_Candidate_viral_miRNA_BART6-3p_targets_up-regulated_in_EBV_BL
Caption: expressed BART miRNAs (including ebv-miR-BART6-3p) or ebv-miR-BART6-3p, accordingly (Supplementary Figures 1C,D, Supplementary Data Sheet **10**)  Click here for additional data file
Genes (21): CRACD, RHOA, DAXX, MCUB, DCP2, DNMT3B, MTMR12, TKT, MPC2, USP11, BRI3BP, TAF2, RTN4IP1, PXMP2, ITGAE, PITPNC1, PSPH, ACADM, RAD21, GABPA, RPS9

Column: DataSheet8.XLS-Sheet1-Supplementary_Data_Sheet_8_Candidate_viral_latent_protein_targets_up-regulated_in_EBV_PTLD_DLBCL
Caption: Specifically, 174 (21.7%) of the genes up-regulated and 61 (11.**8**)  Click here for additional data file
Genes (170): SRGN, STAT1, CD58, N4BP2L1, BCL2L14, FNIP2, ITGB7, SLAMF1, MR1, UST, TACC1, SLC6A4, SLC12A6, PLSCR1, IRF9, IPCEF1, GALNT10, CREB3L2, WDR64, FGR, TNFSF14, LAMP5, PRRT3, HHAT, FCGR2C, GBP4, SLAMF7, OAS3, VIM, PLA1A, SNX11, IFIT3, HSPA6, ATXN1, CDK6, EBI3, SEMA4C, TAP1, IFI44, TNFRSF1B, TLCD5, OASL, USP18, ITGA4, TMEM140, ISG15, PTPRM, BATF3, ICAM1, CASP5, PROSER2, ZBP1, EIF2AK2, CCR7, STAT3, MARCKS, TRIM21, RHOBTB3, SLC8A3, PIK3R5, XAF1, CELF2, SAMD9L, PARP14, C5AR2, DOCK10, IFIH1, RHOF, SYTL3, SAMSN1, SOCS2, TRAF1, DENND4C, GATA3, COP1, SELPLG, PIK3R6, IFIT2, LIMD1, GPR132, AGRN, CCDC50, ENTPD1, ACSM3, TRIM69, PARP9, BCL2, TLR7, VIL1, HAVCR2, PDCD1LG2, CCL22, SEMA7A, ANKDD1A, PIK3R3, TRAF3, FSD1L, PLAAT2, KLHL9, GPR183, TREM1, TPK1, MLLT3, CD226, NID1, TNFRSF8, BMP6, GBP1, RDX, RFLNB, IL12A, SYNPO, CD274, TNFSF9, SPECC1, WDR91, GPR55, OTUB2, TMPRSS3, ZBTB32, ZMYND11, ANXA1, HEY1, CFAP54, DHX58, CFAP96, LCP2, IL2RB, SEPTIN11, CD44, STX11, KLHDC7B, TRPV2, OAS2, OXTR, CCR6, TNFSF4, MOB3B, CD300A, ITM2C, CHST7, MLKL, FRMD3, ZNF74, ATF3, CHST11, CUL1, VEGFA, MCTP1, IFI6, JAK2, ENC1, SP100, FNDC3B, MEI1, CAPN2, SLC2A3, RBM43, RNF213, CASP10, HOMEZ, RAPGEF2, TPCN2, CFAP70, SEPTIN8, OTUD7B, SIDT1, IFI44L, STAT2, DGKH

Column: DataSheet11.XLS-Sheet1-Supplementary_Data_Sheet_11_Candidate_viral_miRNA_targets_down-regulated_in_EBV_BL
Caption: Specifically, 174 (21.7%) of the genes up-regulated and 61 (**11**)  Click here for additional data file
Genes (113): PRKACA, NPR1, MYADM, TNFRSF1B, SOCS3, DIDO1, ITGB3, SEMA4C, STAB1, SEPTIN8, ETV7, TNFRSF8, PLEKHH2, ANKDD1A, CD44, GRIN3A, ATXN1, CASP10, CCND2, SCN8A, SEMA6A, AGFG2, DHDDS, IPCEF1, CREB3L2, STAT3, RGS7BP, CHD2, AIFM2, CDCP1, EMC1, CNNM2, DOCK5, SNX11, ST8SIA4, OAS3, ACVRL1, KSR1, ODR4, GPR55, GYPE, SLC12A6, VANGL1, BMP6, GLIS3, SP100, OTUB2, FAM107A, KCNK3, GTPBP1, SLC11A1, NEXMIF, PGR, CDK6, MAFG, ZZEF1, CCL22, PAPPA, RDX, OTUD7B, PML, FGFBP2, NLRP1, OXTR, SIDT1, ADRB1, IL2RB, UBE2L6, AGRN, SIGLEC1, KIF21A, GRB10, DPYSL4, HCN4, CACNG4, ENTPD1, CP, RNF213, LYST, NFE2L1, KCND2, USP32, TMTC1, TPPP, LRCH2, SYNPO, CD244, MFN2, AGPAT4, IFI44L, FSD1L, BCL2, AQP2, CCR6, APOL6, SLC22A7, BHLHE41, IL18RAP, SPRY4, STC2, TRAF1, BATF2, ICAM1, APOBR, KCNJ12, IFIT2, GALNT15, RFLNB, ADCY6, TNS1, PDE4B, DLC1, GPR132

Column: DataSheet7.XLS-Sheet1-Supplementary_Data_Sheet_7_List_of_genes_regulated_by_ebv-miR-BART6-3p
Caption: treated cells. Ectopic expression of ebv-miR-BART6-3p led to induction of 593 and suppression of **7**  Click here for additional data file
Genes (1209): PHF5A, EFTUD2, TRANK1, MAPK6, VPS11, MAGEF1, STX10, CD300LB, PRRG4, RANBP17, CNTNAP3, ANKRD40CL, KANK2, COL18A1, NRAS, OR4C3, KCNE2, DCDC1, NOXA1, CYP19A1, PKP2, PIK3R2, ZNF510, AURKAIP1, KIAA1191, L1CAM, CPT1C, DRC11, RASGEF1A, ZNF676, PLEKHG2, ZBTB12, FAM81B, PREX2, TMEM52B, POGLUT3, HSPA14, RPN1, PEX19, HFE, H3C10, C1orf52, MICA, MARK2, KIF21A, ADGRF4, KCTD4, KLHL22, RBM23, PIGC, PLPPR3, OR10A6, PLPP6, RRAGC, BRDT, SP2, SHOX, TNFRSF19, HMGN3, STC2, ING1, LRRC9, CT47A1, FREY1, OR4F15, PRG4, TNIP3, LCE1A, LPAR4, OR4L1, FBXW10B, RPL10, ARHGAP36, ADAMTS19, MYOM1, FGFBP2, MGST2, IGLON5, ZNF787, CRMP1, NFIB, GAGE12H, UBXN2A, PTPN5, GINS4, HS2ST1, C6orf47, NRARP, SLC38A7, INTS6L, AAAS, RALYL, OR8D2, PYROXD2, NRXN1, PPP2R3A, NDUFAF1, SLITRK3, NIN, EPOR, GPATCH2, SLC26A5, PDE10A, SIX2, SLC43A1, MBD3L2, FKTN, CASP9, STX7, CRAT, MAGEA1, POTEM, CDH8, NEMP2, SMC1B, NOTCH2, HDDC2, RRM2, NFRKB, CCDC25, PGLYRP4, GNAQ, KCNJ15, PTGDR, TFDP1, H2BC1, AHNAK2, DHRS3, SMG8, ZSCAN20, NAT16, CFHR5, ARHGAP28, MCAT, ATP6V1C1, DEPDC4, PEX26, FANCE, SYNJ2, TOMM6, WDR59, LDLRAD1, PGBD2, IL1RAP, SPDYE8, IL1RN, GRM3, CYP46A1, CCNG1, PLA2G4A, UGT2B10, SCOC, PPP1R3A, AJUBA, CCN6, PPIL3, NOX5, PSPH, SMIM15, ATOH1, KLHL12, HOXD9, GLI3, H4C1, TSLIG1, LRSAM1, OR51V1, ODAM, UBASH3A, EDF1, LMF2, OR2K2, RING1, THEM6, TTC24, AIF1L, FUCA2, GUCY1A2, ARRDC4, NUTF2, CNN3, ZNF417, CYB5D1, TMEM135, RAB33B, MTX1, ZNF429, GAPDH, MED11, SPPL2C, POLD3, GLS2, PROX2, NFS1, PLCG2, VMA12, DET1, RHOA, MBD3L4, VPREB3, NAMPT, RASD2, ANXA11, PSPN, SERF2, DUSP12, U2AF2, ARG2, TMEM106C, ORC3, RBPJ, NAALADL2, SLC7A6OS, CHCHD10, MUC19, RASSF1, POU5F1B, DARS2, CCDC169-SOHLH2, SH3BGRL, CFAP44, EOMES, FBRSL1, HINFP, ITGAE, RBP2, CPEB3, IRGM, CXADR, RPL5, TMEM143, AMIGO2, CCDC137, NRM, OTOGL, SLC17A7, AURKA, BICRA, TMPRSS6, HAUS4, PDE3B, ALDH9A1, SSR2, AKT1S1, SP5, GPHA2, ZNF331, BTF3, ADGRG4, PDIA3, TMEM179B, WTAP, SLC25A25, SCEL, SLC6A14, MGAT4A, NMU, COQ3, SHISAL2B, UBE2Q2, TLCD3A, CHRNA10, MRPL22, YARS2, MTNR1B, DPYSL5, EPS8, CRISP1, IFNA7, DHODH, APOBEC2, CDC42BPA, VAX1, ERO1B, PTGER3, ITPRID1, USPL1, FUBP3, FLOT1, HAVCR1, SPEG, PCCB, EZH2, PDPK1, ASAH2B, LIPT2, FAM120B, GATA2, PIF1, SLC14A2, TRNT1, BIRC5, NAV1, CXCL11, NXPH4, NCKAP1, HLA-DPA1, EIF4ENIF1, OR5I1, MMP21, PRKCD, AEN, CSNK1G1, ATP5MJ, GABRB3, PRSS23, TMEM216, NBPF14, BCL9, HSCB, BLTP3A, KRTAP16-1, OBSCN, YWHAE, TRIM65, EMC1, DUSP16, TIPRL, PXMP4, ZC2HC1A, EVC, DPM3, TANK, AP4E1, RAD51, ELAPOR2, C1orf74, TBC1D8B, CLPB, TLX2, TRIP13, NUSAP1, HMGN5, MRPL51, TSBP1, ABRAXAS2, MRGPRX2, EME1, RLBP1, KRTAP21-1, ZNF689, PDE8A, OSER1, SMAD5, KAT5, PARP16, CETN3, SMARCB1, MARCHF10, FAAP24, BEST1, MOGS, XAF1, TANGO6, BOLA3, PHACTR2, UBA1, SDHC, BTN2A2, PDLIM2, CROCC, RIPOR2, MUC15, OR4F5, GCLM, OR8D1, NOLC1, SPHK1, TMEM178B, LRRC46, PRPSAP2, ALDH1L2, PXMP2, NXF2B, MUCL3, PIH1D1, USP5, ELOC, LDHD, SMNDC1, ASPHD2, URM1, PIK3C2G, LHX4, TNNI2, KANK1, C9, LLPH, PGLYRP3, FAAH, PDIA6, UGDH, TOP2A, SNRPD1, GGTLC2, SLC22A31, APOBEC3H, VPS41, EAPP, COL1A2, RGPD6, KCTD2, C5orf46, TRMT10A, MRPL19, LYLDT1, OR6Y1, SH3GL3, NT5C1B-RDH14, DEFB134, ITGB1BP1, VSTM4, LYRM4, POTEC, CLEC1B, KCNJ16, RPS9, POLE2, SSX4B, TMLHE, TXNRD3, AMY1A, GPR158, MOCOS, AP1S3, ELOVL4, TMPRSS11F, NEIL3, CXXC4, TMC2, DHDH, COPZ1, TNNI1, SHBG, PLCL1, DNAJA3, TMEM35B, ZNF302, IGFN1, DBI, TTC13, HMG20A, PREPL, RGS6, DNAJA2, ZNF517, SNX20, IL18RAP, NUPR1, ITGAV, SEMA6A, H2BC18, ZNF845, FDX1, CDH17, PKHD1L1, ELOVL5, TRAPPC9, TSPO, TXNDC9, RWDD2B, PGK1, GGCX, SAMD13, DGKA, CRYBG3, PZP, BOLA1, ANXA2, VMO1, BEND4, FAM3A, RLIG1, OR4N4, IAH1, DDX5, CRIPTO3, GATC, KRTAP10-10, SYAP1, KIAA1549L, GSTA4, TMEM272, TKFC, SEPHS1, CYP4V2, SLC9B1, ZNF485, CYB5R5, CSN1S1, DAXX, OSBPL9, AKR1B1, LUZP2, GOLGA3, RAB27B, SPATA46, RCC1, HMGA2, ASB1, SIN3A, LGALS13, SKIC8, SART1, CNOT1, MT-ND4, FAM50B, ZNF653, NYAP1, ACYP1, FAM162A, NUP188, TDRD10, TMEM145, OR14A16, LRRC75B, TMEM14C, PROB1, CDH6, DLGAP2, RASSF9, TOM1L2, RHOQ, H2BC12, DBNDD2, SERPINA4, EREG, ERP29, USP6NL, MRPS7, TRIB2, STPG2, FHL1, LRRC26, CLEC4M, UQCR10, ZNF585B, LAMTOR3, FAM9B, STX8, ARHGEF15, RTP4, WDFY4, SPOCD1, ALKBH2, CDC25B, PARK7, EVA1B, ZDHHC9, OR2T27, PURA, SLC9D1, SPG21, PEX11A, TMED3, UBAP2, TTC12, NMUR2, NRTN, DRC9, MARCHF5, AACS, ATG4A, UGT2A1, USP11, RECQL4, ENTPD1, KRT25, KBTBD8, WNT1, RIMKLB, CS, COX5B, CNGB3, DEFA3, AVPI1, CNN2, DHX58, SETDB1, ARHGEF38, PITPNC1, KCNH4, RBMY1A1, H2BW1, DNLZ, RDX, ZBED8L, UCK2, CXCR1, ADPRS, ALKBH3, ADCK1, FAM120AOS, FIP1L1, CERS5, EXOC3L4, DUSP28, LOC647264, RBKS, OR7C1, SOWAHB, ASPA, DRC8, NXPE1, TRIM54, PDIA4, PAX2, PHLPP2, SMPD1, BDKRB2, EPN1, CYP24A1, DCPH1, GIPC3, C11orf65, TRADD, PRRG2, ATOH8, GPR83, ERC1, C4orf17, LMO4, NDUFA8, TOB1, DHRS9, MMP25, SRCIN1, UMPS, MZT1, SGCA, ANKRD53, STARD9, TTC9, DEFB126, NUP155, UBE2E3, ATP5F1A, TMEM126A, IFNL1, HJURP, HABP2, GRHL2, CAMK2N2, HDAC7, KRT12, TIGAR, NAT8, ZNF274, KNSTRN, VSTM2A, MIA2, MTMR12, PC, SUFU, WBP1L, MRPL40, HAVCR2, MTRFR, H2BC5, ZFP2, EDC3, TAF2, CTDSPL2, KCNIP2, ZBTB9, SEPTIN6, MEX3B, WDR55, PRR14L, SAP30, ACTRT2, TLE3, TMED9, KCNK13, OTOF, DEFB107A, APOM, GYPE, TMPRSS13, CACNA1F, QRFPR, HLA-C, SLC16A1, ATF7IP2, CD1B, ST8SIA1, HGH1, ZFR2, PEBP1, SPINK9, RIPPLY2, ACYP2, TDRD1, GPAT2, UQCRQ, NRDE2, TMEM234, UBOX5, PKN3, PPM1E, GOLGA8J, IGSF23, OR11H1, LLGL2, ZFTRAF1, YWHAQ, ZNF32, C7, ATP1B3, RAX2, OR4Q3, MRPS5, PRSS33, UBB, MAP3K4, MRPL39, CLCA2, FHIP1A, DCTN1, ZNF699, OR10A2, SHLD1, SMARCA4, SYCP2, KCNT2, ZBTB33, TSPAN19, FLT3LG, SPAG5, GZF1, KHDRBS2, VDAC1, ZC3HC1, OR4K15, ALPL, DNAJC8, FAM177B, TYSND1, BTNL2, PLXNA3, ZCCHC18, CD48, OR4N2, HAPLN2, IGHMBP2, KRTAP26-1, CDKN1C, TMPRSS15, NFIC, DRD1, UQCRC1, TPCN1, RPS17, RAB24, SNX4, ENTPD2, FREM3, SPECC1, C1orf115, TBX10, LGALS9C, TRIM73, CD69, FMN2, ANKUB1, AIRIM, MNS1, ADI1, UBE2J2, USH2A, ASB7, FOXN4, ZNF474, BPIFC, OR11H12, HEPACAM2, SPATC1L, ATP1A1, REDIC1, ACSF3, NSD1, CHST8, WDR35, NDUFC1, PDIK1L, FASTKD4, MEF2D, STAU2, SUN2, TRUB2, RBBP9, NDFIP2, FERMT1, SEMA3D, SORCS1, SNRPE, CNOT12, KRTAP20-4, ISG20, PTPRC, NECTIN2, POTEE, PLSCR5, HLA-DQB1, TSSK1B, NUDT3, MGAT3, ADIPOQ, C1QTNF7, TEX38, FANCD2, APOOL, INSR, MRPL11, ZNF681, PMM1, TIMM50, OR4C5, RINT1, SGTB, SLC25A43, MRPS27, OR56A1, COX6A1, NMT1, POLDIP2, SEC61G, POLQ, PSMB4, ABHD4, HLA-G, NYAP2, COL11A1, PLEKHO2, ARHGAP30, PRR19, KLHL11, MTMR4, DCLK2, BBS5, RTN4IP1, BRI3BP, FAM20B, PRDX6, GALNT15, ZNF267, BRD3, MPP4, CRACD, NEUROD6, RNF185, KCNQ5, APBA2, GPR15, OTUD4, RNF145, SEMA3C, MPZL3, FREM1, NKAIN2, KCNMB3, MIPEP, ZC3H12D, CUBN, SLC26A3, TKT, VN1R1, ADH5, ZNF793, GBP1, CFI, FKBPL, GRIA2, RELT, PIGO, OR2J3, MRPL16, ENPEP, TMEM41B, TECTB, TMEM209, OR2M7, GABPA, ATP6V1G1, G3BP1, TWF2, FOXR1, ZDHHC16, RBMS1, SH3GL2, MCUB, VPS39, KLHL17, PROCR, EQTN, PLEKHA8, ZFHX4, FUT1, MEGF9, CUL9, CAMTA2, SLC25A23, DISP2, LMX1A, GMNC, ADGRE1, MICB, FN3K, EML5, ECSCR, NTF4, HS1BP3, ZNF468, OR12D3, GDF15, PPP1R13L, GABRA6, AGAP5, NPFFR1, RPP25, DLG5, OR5M8, OR10J5, MYO1H, OR2L2, TSEN34, IL6, SRI, ANAPC13, CSGALNACT2, KRT33A, SVIL, FLAD1, TRDMT1, FIGLA, FAM220A, HUNK, COXFA4L2, MMGT1, TXNRD2, RPS6, DVL1, KDM5C, HSPA5, METTL23, ITGB1BP2, ZNF563, NIPAL1, RNF150, ADGB, CADM3, KLHL29, PARVG, SPATA31A7, RBM3, ZNF44, RGS4, BMERB1, PPIP5K1, PPP1R35, OR8K3, DNMT3B, SLC2A13, CBS, EFNA1, CPT2, CPNE2, ERVFRD-1, SURF1, ZDHHC11, TESK2, RPL13A, IL10RB, GAGE12C, PLK2, CANX, SPTSSB, NOX4, C19orf81, CABP1, PAQR7, LRRC55, CSNK1E, INAFM1, CYYR1, PAF1, LGALS3BP, PPM1G, MPC2, LSM11, FCRL5, TVP23B, MRPL23, RNF223, TTLL7, SLC25A45, TBX18, ETV4, GSAP, ZNF865, OPHN1, CEP15, ZNF362, FAM186A, E2F7, DEPP1, EPGN, RAD21, SPIN4, DSG3, HOXB5, ASTE1, RIMS1, MUC7, FKBP14, NCAM2, PNPLA5, ZNF594, UQCC5, GCSAML, ATP5PB, CLDN22, B4GALNT3, AKIP1, RNF25, PALMD, GTPBP1, YTHDF3, RGS11, ZNF337, PFKL, SRD5A3, NEFH, ZNF543, QRFP, OR4M1, KCTD9, C17orf107, C1QL3, POM121, SERPINB11, RAB40B, RNF115, STAB1, MCM3AP, CNFN, TFPT, SHOC2, MTMR14, TOP1MT, CLDN5, KCTD18, OR1J2, CDC50B, SLC25A31, PITPNB, ZBTB48, GAGE12G, RNF215, IGSF3, HLA-B, CRB1, ANKRD13A, MOB1A, DUSP19, OR2M4, TRAFD1, FBN2, DNAJC27, TBC1D28, PMAIP1, UFC1, H2AC25, MTCP1, DDX54, KCNH5, SIRPD, SNW1, ALDH1B1, ZC3H12C, TSPYL6, ERBB4, CT47A10, TMEM107, PARD3, COLEC10, F9, SNRPN, GPX3, LOC100653133, LY96, ZCCHC24, SNAP25, SAP30BP, TIMELESS, OR6C1, AZIN1, SDF2, PRXL2B, OXSR1, CNOT9, DNAH14, OR4D11, ADAM19, ACO2, DCP2, PRDX3, AUNIP, SNRPA1, ALKBH5, FAM86B1, MLIP, SLC2A6, TACR2, FRMD7, TRIM49B, ATP6V1E1, PSG6, MT-ND4L, GDPGP1, GYS1, DNAH17, PSMD1, EXOC3L2, GYG1, NECAP1, ALX4, EXOSC10, LRRC8C, PPIAL4G, ATP5MK, NOP16, HTR3B, CLDN10, DKC1, RFXAP, SAMD5, LYSET, MAL2, OR8B2, LIMK2, GRIK1, DNAJC7, TTC39A, CCDC136, PHTF2, RMDN2, OPN1LW, PGD, TMEM45A, KLK5, TMPRSS2, VIP, SLC35G3, MARCKSL1, TRAPPC2, GPATCH4, RIMBP3, C6orf58, ACVRL1, FANCI, RNF44, CCDC15, CAMK2B, DLC1, COX5A, BCAS1, AGA, CDC25C, OR2L8, RTF2, VEGFB, SORBS1, GNG5B, OR2H1, ABHD18, CLCF1, LRCH2, SPARC, SCRIB, OR4F29, OR7E24, ACADM, NUCB1, SLC35G2, RNASEH2A, EPHA5, TCF19, DYNC2H1, ASPHD1, ZMYM1, CRTAM, PRAME, C2orf69, POLI, SLCO1C1, RGS9, MAP1LC3A, BAHD1, FBXO2, FBXO41, DNAJC14, CD1D, IFNA21, DNAH8, OR2AJ1, EIF2B2, NANOS2, ULBP2
